Paper: PMC9850549
Gene lists read by software from the paper's tables and supplementary files (Rummagene). Names were converted to human gene symbols, whatever the organism studied; row order is not kept.

Column: 13048_2023_Article_1097.nxml--Gene_Symbol
Caption: genes were selected with a high degree of connectivity, including RAB27A, TBC1D10A, NCF2, RAB27B, SYT1**3**  The detailed information of SYTL1-related genesRAB27ATBC1D10ANCF2RAB27BSYT13MYRIPSYT16SYT14GMIPSTX1B
Genes (10): RAB27A TBC1D10A GMIP RAB27B STX1B MYRIP SYT14 NCF2 SYT16 SYT13

Column: 13048_2023_1097_MOESM1_ESM.xlsx-Sheet1-ID
Caption: We employed ProsphoNET database (https://www.phosphosite.org/homeAction) to analyze the putative phosphorylation sites. In Fig S**1**  Additional file 1: Figure S1. SYTL1 protein in S392 locus was higher in UCEC. A. The putativephosphorylation sites of SYTL1 were analyzed using ProsphoNET database. B and C. Theexpression level of SYTL1 phosphoprotein (S216 and S392) between normal tissues and ECwas analyzed via the UALCAN. Figure S2. The mutation features of SYTL1 for the TCGA tumors were analyzed usingthe cBioPortal tool. A and B. The alteraion frequency with mutation type in human cancersand mutation sites in UCEC. C-F. The potential correlation between mutation status andoverall, disease-free, progression-free and disease-specific survival of UCEC was assessed
Genes (120): EPSTI1 PXT1 CDCP2 KCNK13 GDPD4 MICOS10-NBL1 KCNH2 RSAD2 MEIOSIN ZNF559-ZNF177 XKR8 C5AR1 H4C6 CYTIP ADCYAP1 EXD1 C1orf94 DES SYT16 LRRN4 PDE6B UTS2B TPTEP2-CSNK1E POU2AF1 AQP5 EREG PARP15 CHST9 ARRDC5 TAFA4 NT5C1B FRMPD3 AMN CMKLR1 PRR18 PSPN MMP24-AS1-EDEM2 SGCG GPX2 KRT75 HSPB9 ATP6V0D2 SMIM11 BIVM-ERCC5 SCRT1 MEP1B OR8B4 CASP14 OR1C1 SPINK7 SYTL1 STAP1 CDHR4 NYX OCM TSPYL5 ITGA2B ERBB4 KRT31 PYCARD GJA1 ZKSCAN7 IDI2 STS NWD2 U2AF1 MYO1G WDR86 NPIPA8 GBP4 GPC3 AGRP ADAM28 TRIM49C ZSCAN5C SPATA31G1 IL6 TMEFF1 VWA2 IL34 LRATD1 JCHAIN URGCP-MRPS24 HSFX1 SVOP UCHL1 MICAL2 LRRC14B RGS22 C20orf202 SMCO2 CLIC3 OR56B4 CCDC89 PRR5-ARHGAP8 SPINK2 LRRD1 MORN5 KCNMB2 RHAG SLC26A7 FMC1-LUC7L2 CCL17 GUCY1A2 CSRP3 CRTAM RHBG RAD51AP2 GABRG1 GIPC3 SPINK13 H2BC15 MAPK8IP2 NPPC OR3A1 GREM1 IRF4 ZNF705A BANK1 IZUMO1
